Paper: PMC8665569
Source: Rummagene, which extracts columns of genes from supplementary tables. Genes are given as human symbols even where the study used another organism, and not in the table's order.

Column: 12885_2021_9065_MOESM4_ESM.xlsx-Table_S2-Unnamed_4; 12885_2021_9065_MOESM4_ESM.xlsx-Table_S2-Unnamed_6; 12885_2021_9065_MOESM3_ESM.xlsx-Table_S1-Nodes_and_edges_for_protein-protein_hub_network
Caption: ADAMDEC1 was selected to further analysis as the seed gene in 275 hub-genes (Table **S3**)  Additional file 4
Genes (244): ACKR4 ACP5 ADA2 ADAMDEC1 ADGRE1 ADORA3 AIF1 AIM2 AOAH APOBEC3G APOC1 APOE APOL3 ARHGAP9 ARHGEF6 ARL4C ATP8B4 BASP1 BIN2 BTK BTLA BTN3A3 C16orf54 C1QA C1QB C1QC C1orf162 C21orf91 CALHM6 CASP1 CCL5 CCR2 CCR5 CCR7 CD163 CD19 CD1D CD2 CD247 CD300LF CD3D CD3G CD48 CD52 CD72 CD74 CD83 CD8A CD96 CELF2 CLEC10A CLEC2B CLIC2 CORO1A CRTAM CSF1R CSF2RA CSF2RB CST7 CTSC CTSS CXCL13 CXCL9 CXCR4 CXCR6 CYRIA CYSLTR1 DOCK10 DOCK8 DPEP2 DPYD DRAM1 EBI3 EOMES EPB41L3 ETS1 EVI2A EVI2B EVL FAS FASLG FCGR2B FCRL3 FCRLA FERMT3 FGL2 FYB1 GAPT GBP1 GBP2 GBP5 GGTA1 GIMAP1 GIMAP2 GIMAP4 GIMAP6 GIMAP7 GLIPR2 GLUL GMFG GPNMB GPR171 GPR18 GPR183 GPR34 GPR82 GZMA GZMH GZMK HCLS1 HCST HLA-DMA HLA-DMB HLA-DPA1 HLA-DPB1 HLA-DRA ICAM3 ICOS IFI16 IGSF6 IKZF3 IL10RA IL15 IL18RAP IL21R IL2RA IL2RB IL6R IL7R IPCEF1 IRAG2 ITGA4 ITGAL ITGB2 ITK JAKMIP1 JAML KLHL6 KLRB1 KLRD1 KLRF1 KMO LAMP3 LAP3 LAPTM5 LCK LCP1 LGMN LIPA LRRK2 LY86 LY96 MAFB MPEG1 MPP1 MRC1 MS4A1 MS4A4A MS4A6A MS4A7 MSR1 MYO1F NCF1 NCF4 NCKAP1L NCOR2 NELFCD NKG7 NLRC3 NLRC5 NRROS P2RX7 P2RY10 P2RY13 P2RY8 PIK3CG PLA2G7 PLAAT4 PPP1R16B PPP1R18 PREX1 PRF1 PRKCQ PTPN22 PTPRC PTPRCAP PVRIG PYHIN1 RAB33A RAC2 RASGRP1 RASSF2 RCSD1 RGS1 RGS18 RGS19 RHOH RIPOR2 RNASE6 SAMHD1 SASH3 SELL SH2B3 SH2D1A SIGLEC1 SIGLEC10 SLA SLAMF8 SLC15A3 SLC31A2 SMAP2 SS18L1 ST3GAL5 ST8SIA4 STAP1 STAT4 STX11 TBC1D10C TBXAS1 TFEC THEMIS THEMIS2 TIGIT TIPE2 TLR1 TLR7 TLR8 TM6SF1 TMEM131L TMEM140 TNFAIP8 TNFRSF1B TNFSF13B TOX2 TRAF3IP3 TRAT1 TREM2 TYMP UBASH3A VAV1 VCAM1 VSIG4 VSIR WIPF1

Column: 12885_2021_9065_MOESM2_ESM.xlsx-Table_S1-Unnamed_1
Caption: cells and pathways in each GC sample, we analyzed 29 immune-related gene sets (Table **S1**)  Additional file 2
Genes (565): ACAP1 ACP5 ACSL4 ADAT2 ADORA2A ADPRH AHCYL1 AHR AIM2 ANKRD10 ANXA1 ARHGAP15 ARHGAP25 ARHGAP30 ARHGAP9 B2M BACH2 BANK1 BATF BCL2L1 BLK BLNK BMP1 BMP10 BMP15 BMP2 BMP2K BMP3 BMP4 BMP5 BMP6 BMP7 BMP8A BMP8B BMPER BMPR1A BMPR1B BMPR2 BST2 BTLA BTNL2 CADM1 CASP1 CCL1 CCL11 CCL13 CCL14 CCL15 CCL16 CCL17 CCL18 CCL19 CCL2 CCL20 CCL21 CCL22 CCL23 CCL24 CCL25 CCL26 CCL27 CCL28 CCL3 CCL3L1 CCL3L3 CCL4 CCL4L1 CCL5 CCL7 CCL8 CCND1 CCR1 CCR10 CCR2 CCR3 CCR4 CCR5 CCR6 CCR7 CCR8 CCR9 CCRL2 CD14 CD160 CD177 CD19 CD1A CD1E CD2 CD200 CD200R1 CD209 CD226 CD244 CD247 CD27 CD274 CD276 CD28 CD38 CD3D CD3E CD3G CD4 CD40 CD40LG CD44 CD48 CD52 CD53 CD58 CD6 CD68 CD70 CD79A CD79B CD80 CD83 CD86 CD8A CD8B CFH CFHR1 CHRNA6 CHST2 CHST7 CLEC2D CLEC4C CLEC5A CMA1 CORO1A CSF1 CSF1R CSF2 CSF2RA CSF2RB CSF3 CSF3R CST7 CTLA4 CTSC CX3CL1 CX3CR1 CXCL1 CXCL10 CXCL11 CXCL12 CXCL13 CXCL14 CXCL16 CXCL17 CXCL2 CXCL3 CXCL5 CXCL6 CXCL8 CXCL9 CXCR1 CXCR2 CXCR3 CXCR4 CXCR5 CXCR6 CYBB DDX4 DOCK11 DOCK2 DOK2 ENTPD1 EPO EPOR ERI1 ETV7 EVI2B F5 FCRL1 FCRL3 FCRL5 FKBP1A FUCA1 FYB1 GATA3 GCNT1 GIMAP4 GIMAP5 GIMAP6 GIMAP7 GLYR1 GNLY GPNMB GPR146 GPR171 GPR18 GPSM3 GRSF1 GZMA GZMB GZMK HACL2 HAVCR2 HCLS1 HCST HFE HHLA2 HLA-A HLA-B HLA-C HLA-DMA HLA-DMB HLA-DOA HLA-DOB HLA-DPA1 HLA-DPB1 HLA-DQA1 HLA-DQA2 HLA-DQB1 HLA-DQB2 HLA-DRA HLA-DRB1 HLA-DRB5 HLA-E HLA-F HLA-G HMOX1 HS3ST2 HS3ST3B1 HSD17B11 HSDL2 HTATIP2 HVCN1 ICAM1 ICOS ICOSLG IDO1 IDO2 IFFO1 IFIT1 IFIT2 IFIT3 IFITM3 IFNA1 IFNA10 IFNA13 IFNA14 IFNA16 IFNA17 IFNA2 IFNA21 IFNA4 IFNA5 IFNA6 IFNA7 IFNA8 IFNAR1 IFNAR2 IFNB1 IFNE IFNG IFNGR1 IFNGR2 IFNK IFNL1 IFNL2 IFNL3 IFNLR1 IFNW1 IKZF1 IKZF2 IL10 IL10RA IL10RB IL11 IL11RA IL12A IL12B IL12RB1 IL12RB2 IL13 IL13RA1 IL13RA2 IL15 IL15RA IL16 IL17A IL17B IL17C IL17D IL17F IL17RA IL17RB IL17RC IL17RD IL17RE IL17REL IL18 IL18BP IL18R1 IL18RAP IL19 IL1A IL1B IL1R1 IL1R2 IL1RAP IL1RAPL1 IL1RAPL2 IL1RN IL2 IL20 IL20RA IL20RB IL21 IL21R IL22 IL22RA1 IL22RA2 IL23A IL23R IL24 IL25 IL26 IL27 IL27RA IL2RA IL2RB IL2RG IL3 IL31 IL31RA IL32 IL33 IL33R IL34 IL36A IL36B IL36G IL36R IL36RN IL37 IL38 IL3RA IL4 IL4I1 IL4R IL5 IL5RA IL6 IL6R IL6ST IL7 IL7R IL9 IL9R ILDR1 ILDR2 ILF2 ILF3 ILK ILKAP INPP5D IRF1 IRF4 IRF7 IRF8 ISG15 ISG20 ITGA2 ITGA4 ITK ITM2C JAK1 KDM6B KIR3DL1 KLHL6 KLRC1 KLRD1 KLRF1 KLRK1 KSR1 LAG3 LAIR1 LAIR2 LAMP3 LAPTM4B LAT LAX1 LAYN LCK LCP2 LEPROT LGALS9 LGMN LILRA4 LILRB1 LIMA1 LPXN LTA LY75 LY9 MAGEH1 MAL MEGF9 MFNG MMP7 MMP9 MNDA MPEG1 MS4A1 MS4A2 MS4A6A MX1 MX2 MZB1 NAB1 NCF4 NCKAP1L NDFIP2 NECTIN3 NETO2 NFAT5 NFE2L3 NLRC3 NLRP12 NOCT NOX1 NPTN NRP1 OAS1 OAS2 OAS3 P2RY8 PADI4 PAG1 PARVG PAX5 PDCD1 PDCD1LG2 PHEX PIK3CD PLA2G2A PLA2G2D PLAC8 PLAT PLAUR PLD4 PLEK PMCH PPARG PRF1 PRKCB PRKCQ PTCRA PTGES PTPRC PTPRCAP PTPRJ PVRIG RALGPS2 REL RETNLB RIPOR2 RNF145 RRAGB RSAD2 SASH3 SCARB1 SELL SELP SELPLG SH2D1A SIRPG SIT1 SLAMF1 SLAMF6 SLC35F2 SMAD2 SOCS2 SPNS1 SSH1 SSTR3 STAT1 STAT4 STK10 TAP1 TARP TBC1D10C TBX21 TCL1A TFRC TGFA TGFB1 TGFB1I1 TGFB2 TGFB3 TGFBI TGFBR1 TGFBR2 TGFBR3 TGFBRAP1 THADA THEMIS2 TIGIT TIPE1 TIPE2 TIPE3 TIRAP TLR2 TM4SF19 TMEM184C TMIGD2 TMPRSS6 TMT1A TNF TNFAIP1 TNFAIP2 TNFAIP3 TNFAIP6 TNFAIP8 TNFRSF10A TNFRSF10B TNFRSF10C TNFRSF10D TNFRSF11A TNFRSF11B TNFRSF12A TNFRSF13B TNFRSF13C TNFRSF14 TNFRSF17 TNFRSF18 TNFRSF19 TNFRSF1A TNFRSF1B TNFRSF21 TNFRSF25 TNFRSF4 TNFRSF6B TNFRSF8 TNFRSF9 TNFSF10 TNFSF11 TNFSF12 TNFSF12-TNFSF13 TNFSF13 TNFSF13B TNFSF14 TNFSF15 TNFSF18 TNFSF4 TNFSF8 TNFSF9 TPO TPSAB1 TRAF3 TRAF3IP3 TRANK1 TRAT1 VAMP5 VDR VSIR VTCN1 XCL1 XCL2 ZBTB38 ZNF282
